Paper: PMC8665640
Gene lists read by software from the paper's tables and supplementary files (Rummagene). Names were converted to human gene symbols, whatever the organism studied; row order is not kept.

Column: 12935_2021_2352_MOESM1_ESM.docx-0-Gene
Caption: Total RNA isolation from BGC-823 and SGC-790**1**  Additional file 1. Additional figures and tables
Genes (22): ALDH3A1 ALPG CCNI2 CD24 CDKN1A E2F1 E2F8 EGFR FAM111B GAPDH HDGF HMGA1 HMGB3 KIF15 MMP7 MUC13 PRSS23 RDM1 SCIN SKA1 TRIB3 TRIM29

Column: 12935_2021_2352_MOESM1_ESM.docx-1-Primary_antibodies
Caption: Total RNA isolation from BGC-823 and SGC-790**1**  Additional file 1. Additional figures and tables
Genes (10): AKT1 CCND1 CCNI2 CDK1 E2F1 GAPDH HDGF KIF15 MAPK9 RDM1
